Source: Rummagene, which extracts columns of genes from supplementary tables. Genes are given as human symbols even where the study used another organism, and not in the table's order.

Genes (22): VPS37B CHMP2A VPS25 CHMP1B VPS37A CHMP1A CHMP4B VPS4A VPS37C VPS4B VPS37D SNF8 VPS28 STAM2 VPS36 CHMP4C CHMP4A CHMP3 CHMP2B CHMP6 STAM CHMP5
Column: fpls-02-00020.nxml--Mammals
Caption: As listed in Table **1**  Endosomal sorting complex required for transport and ESCRT-associated proteins in yeasts, mammals, and ArabidopsisHRSSTAM1STAM2Tom1L1Tom1L2-1Tom1L2-3Tom1L3Tom1VPS23/TSG101VPS28VPS37AVPS37BVPS37CVPS37DMVB12EAP30EAP20EAP45CHMP2ACHMP2BCHMP6CHMP3CHMP4ACHMP4BCHMP4CVPS4AVPS4BCHMP5CHMP1ACHMP1BALIX/AIP1VTA1/LIP5

Paper: PMC3355721
